Source: Rummagene, which extracts columns of genes from supplementary tables. Genes are given as human symbols even where the study used another organism, and not in the table's order.

Genes (1107): P4HA1, PWP1, PTBP3, GTF3C2, MRPS31, THOC3, DDX28, CEP170, TWF1, PTCD3, EIF2AK2, JUP, SECISBP2, STAU1, HNRNPR, POLR1A, TFAM, TMEM106C, STRAP, MRPS22, DDX51, C1orf35, RPUSD4, PSMB7, RBM14, DEPDC1B, SLC3A2, BAG6, PSMC4, MAGED2, DHX15, CDK1, POLDIP3, PICALM, ALYREF, PABPN1, ZC3HAV1, PLRG1, PON2, S100A9, SLC27A2, ZC3H13, TAF6, NDFIP1, ZNF326, H2AX, ASPH, ACLY, PSMD11, NOP56, MYCBP2, RNPS1, ZBTB10, RPL30, SLC25A17, GET4, PGAM1, ESS2, HNRNPUL1, PSMC6, NACA, TUFM, PSMB6, RBM39, CTSD, CPSF1, NOSIP, MKRN1, RUVBL2, HSD17B10, MAP7D3, RPL34, ESYT1, TUBB8, RPL18A, EBNA1BP2, TF, STIP1, SYF2, CDKAL1, NOP58, ZC3H11A, TOP3B, TOM1, GPATCH4, SNRNP70, WDR36, CDC5L, CSTF3, KHDRBS1, LARP1, NCBP2, CFL2, RPL18, BLMH, XRN2, CCT6A, SNRPA, GTPBP4, IPO7, MTCH2, NFX1, ADAR, RPS16, SF3B1, EIF6, DSC1, PURA, QPCTL, TOMM22, AP2B1, PPP1CB, DYNLT1, RPS15A, MSI1, FKBP8, ELOC, BCAS2, YWHAG, GNL3, ELOB, U2AF2, SYNCRIP, HNRNPA0, FRG1, DDX18, LSM4, CPVL, IPO5, COPA, MYL12A, RPN1, MRPL3, WDR83, PSMA4, CHTOP, EIF4G1, RBMX, IPO9, RPA1, YWHAZ, CLK2, RPL7A, CPSF2, THOC2, MT-CO2, CCDC47, RBM8A, KNOP1, MRPL49, RRBP1, MYBBP1A, CLGN, RPA2, DCTN1, MPHOSPH10, TMPO, RBM15, ABCD3, ABCF1, ZNF148, ATAD3B, MGST3, PPP1R12A, ZCCHC8, EXOSC3, RPN2, HSPA4, TCOF1, LEMD3, RPS18, TXNL4A, LYAR, EIF5B, PRMT5, GPATCH8, LMO7, SRSF3, HNRNPK, CWC15, HSPA5, RPL29, PNKD, RPL10, RBMS1, TEX10, SAP30BP, ABCF2, ERLIN1, RPS13, TBL2, SNRPE, GNB1, ACTC1, TOP2A, HSD17B12, CORO1C, DDX52, S100A7, PSMD2, CLINT1, SGPL1, CCAR2, PSMD12, SLC25A13, MRPL24, RFC1, PRDX4, DDX55, HNRNPC, CAPZA1, ALKBH5, TAF3, GEMIN2, TSR1, RPS4X, FYTTD1, MRPL54, LIG3, MPRIP, COPZ1, PHPT1, PIK3R1, EFTUD2, UBL4A, HSPA9, IGF2BP1, MRPS21, BRI3BP, HNRNPL, RPL23, RAE1, NMNAT1, FUBP3, TAF9B, CSTA, TRIM21, CALML5, SRRT, OXA1L, ALDOA, DNAJC3, TMEM109, SRSF6, RO60, FAF2, HSP90AA1, GAR1, SF3B2, FAU, DYNLL1, BAG5, PSMD3, ARGLU1, NAT10, TMEM33, FLNA, PRP4K, TGM3, RPL28, DNAJB11, GRSF1, PALLD, RER1, MFAP1, HNRNPF, MRPL40, ARPC3, C1orf87, CSTF2, CHD4, AGK, RNF5, RPS3, RFC3, AP2A2, THEM6, FBL, EIF4A3, DDX31, ACTB, CCDC12, MMGT1, MYL12B, PAICS, CUL1, TRMT1L, RPL26, RPS29, ATP2A2, DAZAP2, RBMX2, WDR33, AGFG1, CHMP4B, PKM, PPAN, RPL19, RIOX2, DDX50, MYO18A, CDSN, GTPBP10, CACTIN, NAP1L1, MRPS7, FABP5, GPI, PRKDC, POLR1F, MSI2, MRPL1, JPH1, THOC7, KPNA2, TFIP11, PRMT1, RPS2, RRP12, CMAS, MAN1B1, FASTKD2, ZNF346, SNRPB2, FLNB, ANXA11, STAU2, SUPV3L1, ZNF830, HNRNPUL2, MRPL4, ATP5F1B, ARPC5, CANX, BCLAF1, CUL2, CAD, EEF1E1, POLR1C, RARS1, WBP11, BCCIP, CAPZB, HTATSF1, FAM149B1, PPIB, EPRS1, DSG2, HNRNPM, FIP1L1, TCP1, ADD3, IGF2BP2, NUDT21, RPL15, PSMD13, PRSS57, MRPS23, ACTR2, H1-2, MYH11, CPSF4, U2SURP, PPIL1, USP39, MRPL21, RPL7, HIGD1A, CHLSN, CKB, GEMIN4, DBN1, AUP1, CFAP20, NUP62, TARBP2, MED14, PTMA, SF3A2, PPIH, PCBP1, AIMP2, PRRC2A, WTAP, ENO1, MRPL16, PDCD6IP, JUN, TAF2, CSNK2B, SMU1, MOV10, DHX8, ZC3H14, RUVBL1, CDK11A, EEF1D, EPB41L5, PRDX2, GCN1, ALDH3A2, CTTN, TPM3, FTSJ3, IMMT, VIM, MATR3, MAGED1, RBM4, GRWD1, SEC61B, SVIL, HNRNPA2B1, GPC4, PRDX3, WDR82, TRABD, RBM22, MCAT, SND1, STT3B, BRAP, RMP64, PRCC, WDR1, RBM5, RRP1, MRPS10, FAM32A, RPS14, MED24, PFN1, PPIE, RAB11FIP1, DOCK7, CYP51A1, RANGAP1, SENP3, DHX40, CCT2, DHX9, TARDBP, PGAM5, RPL22L1, ZIC2, MDK, TMA16, SSRP1, UBP1, ISY1, POLRMT, RBM7, PSMA6, RBM28, FASN, MAGOHB, ASF1B, RPL13A, NAF1, DHCR24, RPS20, EIF3G, POLR1G, KPRP, ATIC, POP1, SNRNP200, MTREX, MOGS, LSM12, IRS4, TOP1, PTPN13, SNRPC, TMEM43, PPM1G, NOP16, KHSRP, NKTR, RPL5, DDX17, INPP4A, ZCCHC17, EIF2B2, BUB3, SMAP2, MRPL41, ZFC3H1, ERH, CCT3, HADHA, PSMD7, CUX1, LRPPRC, H3C15, SF3A3, PARP2, SAMM50, TOM1L2, CCT4, DNAJA1, EEF1G, RBM45, DSTN, CHCHD3, APTX, MKRN2, OBI1, HIPK4, NUCLEOLIN, SON, LMNB1, VDAC1, DDX20, PDCD11, RBBP6, SEC61A1, PPIL2, MYO6, RPL7L1, MLEC, YTHDF2, SREK1IP1, DIMT1, PPIA, PSMC3, PRKRA, SPATS2L, DDX21, PLS3, ARPC4, HACD3, ATP1A1, DDX6, RPL35A, GPX8, RPL4, RPSA, WDR6, H1-10, DCAF7, GALNT2, SRP9, PSMD8, TMX4, C11orf98, XRCC1, CWC22, CASC3, RSL1D1, PTCD1, NIP7, YWHAQ, MAPK1IP1L, SFXN1, LSM2, CMSS1, SUGP2, DDX41, U2AF1, SF3B6, TMOD2, PSMB3, KPNB1, YTHDC2, DDX10, RPL24, SRBD1, LTV1, TMEM11, SRSF10, MED15, GTSE1, DHX57, IGF2BP3, PHGDH, SNRNP40, TFB1M, HSPB1, PABPC4, TRO, SKP1, DDX54, PTBP1, YBX3, NOP2, VRK2, XRCC6, RPL27, ERLIN2, SSBP1, FLII, NME2, SAP18, MTERF3, RBM25, RPS17, ILF3, THRAP3, PSMB5, RPUSD3, SNRPF, MYL6, COIL, SERBP1, UPF1, SRRM1, TAF10, LMAN1, RPL32, CKAP5, AP3S2, PHB1, FAM120C, PHB2, EIF4A1, CSDE1, RPL6, SIGMAR1, RBM10, YARS2, SF3B3, PSMA7, CSNK2A2, RBBP7, RBMS2, PCNA, RPL37A, PSMF1, BANF1, LRRC59, XAB2, TMCO1, ZNF207, MRPS35, RCL1, RCC1L, CCT8, MRPS9, TUBB4B, RPS15, AKAP1, SAFB, PDIA3, TRIM27, PSMD6, HMBOX1, HNRNPH1, RPL31, RPP30, DNAJC10, SRP14, RTCB, SF1, PRDX1, ARL6IP4, UBAP2L, HS2ST1, GNL2, IPO4, ZZEF1, SLC25A11, ZC3H18, RPL23A, TECR, OSBPL8, NHP2, PRDX6, RPLP1, OSTC, SAFB2, YWHAH, AHCY, SPTLC1, DHX36, RTRAF, HNRNPU, CPSF3, TXN, PEX11B, CEBPZ, RPS27, YTHDF3, TDRD3, SART1, RPL38, ENY2, UBAC2, SRP72, TAF8, MED16, PQBP1, PRPF6, STRBP, DGKE, CPSF6, MALSU1, TMEM120B, SLC25A5, PAXX, RBX1, EIF2S2, NUSAP1, SFPQ, PSMA1, RPL21, THOC1, MTX2, RCN2, ITPR2, DSG1, STOML2, SRP68, ZBTB2, PAXBP1, DAZAP1, RBM34, RPS9, SNU13, GAPDH, RPL35, SNRPA1, UBTF, PRRC2C, TRA2A, DHX35, ARF4, TFCP2, PSMB1, DERL1, AP3D1, DNAJC11, SLC1A5, CHD1, ATP1B3, MRPS30, PRPF3, PSMD14, PPIL4, SF3A1, THOC6, DDX5, EIF3M, HNRNPH3, DRG1, MYO1B, LDHB, RPL9, MDH2, SUPT16H, PSMA2, IGHMBP2, CRNKL1, REEP4, AMOT, DKC1, RPS27L, VDAC2, VCP, TUBB, SRPRB, MED23, UBE2G2, PSMC5, AZGP1, UTP18, IMPDH2, LDHA, DDX39B, MRPL15, ATXN2L, CCDC137, HERC2, LIMA1, POLR2H, SSR4, PARP1, SMN1, BMS1, RBM17, RPF2, ATF2, TRIM28, DNAJC7, FMR1, PPP2R1A, PTDSS1, DDX24, BUD31, PNPT1, SLC25A3, RRP1B, TAF7, TMOD3, CASP14, KTN1, DDX23, DDX46, FAR1, ATAD3A, DGAT1, FAM8A1, SEL1L, DDX39A, MYO5A, IK, SPTLC2, LUC7L, PSMB4, RPL8, MAGOH, DCD, ARPC1A, NELFCD, HSPH1, ATP5F1A, GTF3C1, RPL27A, RPL36, RAB11B, GANAB, UGGT1, HSPA8, NUFIP2, MYL6B, YTHDC1, RPL12, HASPIN, YWHAB, GORASP2, HSP90AB1, GPATCH1, LUC7L2, MYH10, SPTAN1, MYH9, ACTR3, ACIN1, RPL11, PIP, RPS12, ROMO1, TPI1, SNRPD1, CREB1, MRPS34, DARS1, UBA1, PSMC1, SERPINB12, YTHDF1, PUF60, ILF2, HSPD1, PRPF8, CSE1L, AIFM1, LRCH2, G3BP1, RPL14, RPL10A, DDOST, SNRPD2, RPS25, SNW1, RPS19, ZNF281, CDK12, MRPS5, POLR2E, MYO1E, P4HB, CDC40, TSLIG3A, PARVB, NOL9, MYH14, H3C1, RFC2, MAZ, ARPC1B, NCBP1, AP3S1, TAF9, RCHY1, PNN, HNRNPH2, PRSS3, EIF3A, SQSTM1, PSMD1, TMX1, RACGAP1, MYO1C, NONO, CEP78, RPS3A, AP2A1, RPL13, ARPC5L, ZFR, HSP90B1, SRSF1, HLTF, LUC7L3, SRPK1, SF3B4, DDX1, ZNF638, PIGS, UPF3B, NUP155, PSMD4, AP2M1, LARS1, CAPZA2, PPIG, SRSF8, ACSL3, GTF3C3, NIFK, CCT7, PSMA5, MRPL12, RBBP4, DHX37, VRK3, EIF2S1, DSP, ASPM, PSMC2, SRPK2, ZCCHC10, MTDH, RABL6, RPS8, CTCF, ARG1, FXR1, CCT5, LACTB, TUBA1C, HNRNPDL, ZNF593, PUM1, SRSF7, ARPC2, FAM120A, WDCP, NKRF, SDCBP, UTS2, SH2D3C, MAGT1, PCBP2, HADHB, PHF6, MRPS28, HDLBP, LSM7, ELAVL1, MYO1D, RBM42, WDR5, DNAJB1, TRMT2A, SSB, PRPF19, MYO5C, PES1, TP53, RPS6, BRD9, ATP5MK, EMD, G3BP2, CCNK, DHX30, RPA3, NCBP3, NPM3, TWNK, MRPS25, EIF2B4, SPECC1L, CCDC9, LSM3, AQR, RPLP2, WRAP53, UBAP2, CWC27, SRRM2, RAN, PSMB2, PGK1, RRS1, RRP7A, EEF2, RPS5, LSM5, SRSF5, DNAJA2, GJA1, NPM1, RPS24, DR1, SPTBN1, CBX4, RPS28, C1QBP, RFC4, EEF1B2, NOM1, BRIX1, SRSF11, HUWE1, RPL22, DAP3, SNRPD3, CELF1, TAF4, DNAJB6, MRPL10, DNASE2B, RALY, SMNDC1, H4C1, GIGYF2, PREB, SLU7, TAF12, CFL1, UBA52, HNRNPD, FXR2, HLA-A, TAF5, RPL17, FAM184B, LSM8, UTP20, MRPS17, TPM4, PRPF38A, RAI14, C8orf33, HERC5, CHERP, REXO4, ATP6V1A, PRPF40A, NOC4L, XRCC5, FTSJ1, USP16, CKAP4, CKMT1A, PDIA6, DYNC1H1, HNRNPA3, NOLC1, H1-3, VIRMA, TUBA1B, SP1, UNC45A, ACTG1, SRSF9, TMOD1, BCAP31, MRPL11, TRA2B, YBX1, PRPF31, HNRNPAB, MRPS18B, CWF19L2, BAG2, CAPRIN1, PPIL3, THOC5, S100A8, POLR1B, PSMA3, WDR77, TMED10, CBLL1, STEEP1, RADX, BRD2, RPS7, UBQLN1, PHF5A, MRPS27, SF3B5, PRPF4, GJC1, TUBB2B, RPS23, YWHAE, RPS11, RPL3, CLTC, RPS10, CAAP1, RACK1
Column: jvi.00878-23-s0002.xlsx-A_Complete_Interactome_Analysis-Gene_names
Caption: jvi.00878-23-s0002.xlsxProteomics dataset  Click here for additional data file

Genes (44): DIMT1, CTCF, AIFM1, MKRN2, BRI3BP, PRSS57, UTS2, GRSF1, SRP9, DDX18, MGST3, FMR1, SPTLC1, RCHY1, RFC1, SH2D3C, RRBP1, NOP2, FTSJ3, DAZAP2, NPM1, OSTC, CCAR2, RBMX2, MYBBP1A, ZC3HAV1, MAGT1, GRWD1, TBL2, HSD17B12, FXR2, FAM149B1, BAG2, MTDH, FXR1, NIFK, TMEM33, HACD3, FTSJ1, DDX50, PSMC2, LRRC59, HIGD1A, GTPBP4
Column: jvi.00878-23-s0002.xlsx-B_Selected_interact_for_RNAi-Gene_names
Caption: jvi.00878-23-s0002.xlsxProteomics dataset  Click here for additional data file

Paper: PMC10688318
